Paper: PMC3492803
Source: Rummagene, which extracts columns of genes from supplementary tables. Genes are given as human symbols even where the study used another organism, and not in the table's order.

Column: CG-13-633.nxml--Gene
Caption: **1**  Diseases Linked to SNPs of TLRs and Their Accessory ProteinsTLR1TLR2TLR3TLR4TLR5TLR6TLR7TLR8TLR9TLR10TLR11CD14MD-2MyD88Tirap
Genes (12): TLR2, TLR9, TLR3, TLR10, TLR5, TLR6, TLR4, TLR1, TLR8, CD14, TLR7, LY96
